Gene lists read by software from the paper's tables and supplementary files (Rummagene). Names were converted to human gene symbols, whatever the organism studied; row order is not kept.

Genes (24): ACSL4, AKR1C1, AKR1C2, AKR1C3, ATF4, ATF6, CHAC1, FTH1, FTL, GCH1, GPX4, HERPUD1, HMOX1, MBP, NCOA4, NOX3, NOX5, OLIG1, PTGS2, RPL34, SLC40A1, SLC7A11, TF, XBP1
Column: main.nxml--Gene

Paper: PMC11699626
